Source: Rummagene, which extracts columns of genes from supplementary tables. Genes are given as human symbols even where the study used another organism, and not in the table's order.

Genes (10): AKT1, ALB, IL1B, IL6, INS, JUN, TLR4, TNF, TP53, VEGFA
Column: ECAM2022-1193846.nxml--Target
Caption: and TLR4 proteins were selected as putative docking targets. The information is presented in **Table 4**  Candidate targets for molecular dockingINSALBIL6TNFTP53IL1BVEGFAAKT1JUNTLR4

Paper: PMC9553462
